Paper: PMC2874091
Gene lists read by software from the paper's tables and supplementary files (Rummagene). Names were converted to human gene symbols, whatever the organism studied; row order is not kept.

Column: v1.xml-Table_1-Gene
Genes (5): ATXN10, CNBP, DMPK, FMR1, FXN
